Paper: PMC7178007
Source: Rummagene, which extracts columns of genes from supplementary tables. Genes are given as human symbols even where the study used another organism, and not in the table's order.

Column: main.nxml--Gene_Markers
Caption: correlated with 52 of 57 immune marker genes after the correlation adjustment by purity (**Table 2**)  Correlation Analysis between TDO2 Markers of Immune Cells in TIMERpCD8ACD8BCD3DCD3ECD2CD19CD79ACD86CD115 (CSF1R)CCL2CD68IL10INOS (NOS2)IRF5COX2(PTGS2)CD163VSIG4MS4A4ACD66b (CEACAM8)CD11b (ITGAM)CCR7KIR2DL1KIR2DL3KIR2DL4KIR3DL1KIR3DL2KIR3DL3KIR2DS4HLA-DPB1HLA-DQB1HLA-DRAHLA-DPA1BDCA-1(CD1C)BDCA-4(NRP1)CD11c (ITGAX)T-bet (TBX21)STAT4STAT1IFN-γ (IFNG)TNF-α (TNF)GATA3STAT6STAT5AIL13BCL6IL21STAT3IL17AFOXP3CCR8STAT5BTGFβ (TGFB1)PD-1 (PDCD1)CTLA4LAG3TIM-3 (HAVCR2)GZMB
Genes (43): GZMB, STAT5A, IL13, CD3E, CCR7, HLA-DPA1, STAT4, MS4A4A, STAT1, IRF5, CD2, HLA-DQB1, HLA-DRA, FOXP3, IL17A, KIR3DL1, BCL6, KIR2DL1, STAT6, VSIG4, IL10, CCR8, STAT3, KIR2DL3, KIR2DS4, STAT5B, KIR3DL2, CTLA4, CD79A, CD19, HLA-DPB1, LAG3, KIR2DL4, CD8A, CD86, CD8B, KIR3DL3, CD3D, IL21, CD68, CD163, GATA3, CCL2
